Gene lists read by software from the paper's tables and supplementary files (Rummagene). Names were converted to human gene symbols, whatever the organism studied; row order is not kept.

Genes (764): A1BG A2M A2ML1 ACP2 ADAM10 ADAM15 ADAM22 AEBP1 AFM AGRN AGT AHCY AHNAK AHSG AIFM3 AK1 ALAD ALB ALCAM ALDH7A1 ALDH9A1 ALDOA ALDOC ALOX12B ALOXE3 AMBP ANG ANXA1 ANXA11 ANXA2 ANXA4 ANXA5 ANXA6 ANXA7 AP2A1 AP2B1 APEH APLP1 APLP2 APMAP APOA1 APOA2 APOA4 APOB APOC1 APOC3 APOD APOE APOH APOL1 APOM APP AQP1 ARG1 ARL3 ARPC4 ASAH1 ASAP2 ATP1A1 ATP1A2 ATP1B1 ATP1B3 ATP2B3 ATP5F1A ATP5F1B ATP6AP1 ATP6AP2 AZGP1 B2M B3GAT3 B3GNT2 B3GNT9 B4GALT1 B4GAT1 BCAN BGN BLMH BMP6 BPIFA1 BPIFB1 BPNT2 BROX BSG BTD C16orf89 C1QA C1QB C1QC C1QTNF4 C1R C1RL C1S C2 C3 C4A C4B C4BPA C5 C6 C7 C8A C8B C8G C9 CA11 CA14 CA2 CACHD1 CACNA2D1 CADM3 CALML3 CALML5 CAMK2A CANT1 CAPN1 CAPNS2 CAPZB CASP14 CAT CBLN1 CBLN3 CBR1 CCN3 CD14 CD151 CD59 CD63 CD81 CD82 CD9 CDH13 CDH15 CDH2 CDSN CFB CFD CFH CFI CHAD CHGA CHGB CHI3L1 CHID1 CHL1 CHMP4B CHST10 CHST14 CHST15 CKB CLDN2 CLDN5 CLEC11A CLEC3B CLN5 CLSTN1 CLSTN2 CLSTN3 CLU CNDP1 CNTN1 CNTN2 CNTNAP4 COCH COL14A1 COL18A1 COL1A1 COL1A2 COL6A1 COL6A2 COL6A3 CP CPA4 CPB2 CPE CPN1 CPN2 CPNE8 CPQ CPVL CRTAC1 CRYM CSPG4 CST3 CST6 CSTA CTNNB1 CTSA CTSC CTSD CTSF CTSH CUTA CXCL12 CYBB CYCS CYSTM1 DAG1 DCC DCD DCN DCXR DDAH2 DDOST DKK3 DMKN DNAAF1 DPP7 DSC1 DSC3 DSG1 DSP EBI3 ECM1 ECM2 EDIL3 EEF2 EFEMP1 EFEMP2 EIF4A2 EIF6 ENDOD1 ENO1 ENO2 ENPP2 ENPP6 ENTPD6 EPHA4 EPHB6 EXTL2 EZR F11 F12 F2 F5 F9 FABP5 FAM3C FASN FAT2 FBLN1 FBLN2 FBLN5 FBLN7 FCER1G FCGBP FCN2 FETUB FGA FGB FGG FKRP FLG FLG2 FLNA FLOT1 FLOT2 FMOD FN1 FOLR1 FRZB FSCN1 FSTL1 FSTL4 FSTL5 FUCA1 FUCA2 GAA GALNT1 GALNT15 GALNT2 GALNT6 GANAB GAPDH GAS6 GASK1B GBA1 GC GDA GDI2 GDPD3 GFRA2 GGCT GGH GLA GLRX GM2A GNAI2 GNAS GNB1 GNB2 GNPDA1 GOT1 GPC1 GPLD1 GPM6A GPNMB GPRC5C GPX3 GRIA4 GSDMA GSN GSS GSTO1 H4C1 HABP2 HAL HARS1 HBA1 HBB HEG1 HEXA HEXB HNRNPA2B1 HNRNPK HNRNPM HP HPX HRG HRNR HS6ST1 HSD17B4 HSP90AA1 HSP90AB1 HSP90B1 HSPA13 HSPA2 HSPA5 HSPA6 HSPA8 HSPB1 HSPE1 HSPG2 HTRA1 HVCN1 ICOSLG IDE IDH1 IGF2 IGFALS IGFBP2 IGFBP3 IGFBP5 IGFBP6 IGFBP7 IGLL5 IGSF8 IL36G IMPA1 IMPA2 ISLR ISLR2 ITGAM ITIH1 ITIH2 ITIH3 ITIH4 ITIH5 JCHAIN JUP KCNJ13 KCTD12 KIF20B KLK6 KLKB1 KNG1 KPRP KRT1 KRT10 KRT13 KRT14 KRT15 KRT16 KRT17 KRT19 KRT2 KRT23 KRT3 KRT33A KRT33B KRT34 KRT36 KRT4 KRT5 KRT6A KRT6B KRT7 KRT77 KRT78 KRT79 KRT8 KRT80 KRT81 KRT84 KRT85 KRT9 LACRT LAMA2 LAMA5 LAMB2 LAMC1 LAMP1 LANCL1 LBP LCAT LCN1 LCP1 LDHA LDHB LGALS1 LGALS3 LGALS3BP LGALS7 LGALSL LINGO1 LIPA LMAN2 LMNA LRG1 LRP1 LRRC4B LSAMP LTBP2 LTF LUM LY6H LYNX1 LYPLA1 LYZ MAL2 MAN1A1 MAN1B1 MAN1C1 MAN2A2 MAN2B2 MANBA MASP1 MCAM MDH2 MDK ME1 MEGF8 MELTF MFGE8 MGAT1 MGAT2 MGAT5 MGP MGST2 MIA MIF MINPP1 MMP2 MUC5B MVB12B MYADM NACA NADSYN1 NAGK NBL1 NCAM1 NCAM2 NCAN NCCRP1 NCKAP5 NCSTN NDRG2 NDRG4 NDST1 NEGR1 NELL2 NEO1 NEU1 NEU2 NFASC NHERF1 NID1 NID2 NLGN2 NOTCH3 NPC2 NPEPPS NPTX1 NPTX2 NPTXR NRCAM NRXN1 NRXN2 NRXN3 NT5E NTM NUCB1 NUMA1 OAF OGN OLFML3 OMD OMG OPCML ORM1 ORM2 PAICS PAM PAPLN PARK7 PBXIP1 PCBP1 PCDH1 PCDH9 PCDHAC2 PCDHGC3 PCDHGC5 PCMT1 PCOLCE PCSK1 PCYOX1 PDCD6 PDCD6IP PDIA6 PEBP1 PEPD PFKM PGK1 PGLYRP2 PGM1 PGM2 PIGR PIP PITHD1 PKM PKP1 PKP3 PLBD1 PLBD2 PLD3 PLEC PLEKHB1 PLG PLN PLSCR1 PLSCR4 PLTP PLXDC2 PLXNB2 PNP PODN POF1B POMGNT1 PON1 PPIA PPIB PRCP PRDX1 PRDX2 PRDX6 PRELP PRG4 PRND PRNP PROM1 PROS1 PRSS3 PSAP PSMA1 PSMA2 PSMA3 PSMA4 PSMA5 PSMA6 PSMA7 PSMB2 PSMB5 PSMB6 PSMB7 PSPH PTGDS PTGFRN PTN PTPRD PTPRF PTPRN2 PTPRS PTPRZ1 PURA PYGL QDPR QSOX1 QSOX2 RAB14 RAB7A RARRES2 RBP3 RBP4 RELN RGMB RHOA RIDA RNASE1 RNASE4 RO60 ROBO1 ROR2 RPL12 RPL13 RPL18 RPL24 RPL27A RPL35 RPN1 RPS16 RPS18 RPS3 RPS9 RRAS2 RTBDN RTN4R S100A11 S100A14 S100A7 S100A8 S100A9 SAA4 SBNO1 SBSN SCG2 SCG3 SCPEP1 SCRG1 SDCBP SDR9C7 SEC11A SELENBP1 SELENOP SEMA3G SEMA4B SEMA7A SERINC5 SERPINA1 SERPINA10 SERPINA12 SERPINA3 SERPINA4 SERPINA5 SERPINA6 SERPINA7 SERPINB12 SERPINB2 SERPINB3 SERPINB5 SERPINB7 SERPINB8 SERPINC1 SERPIND1 SERPINE2 SERPINF1 SERPINF2 SERPING1 SERPINI1 SEZ6L SFN SGCE SGSH SHBG SHISA5 SIL1 SIRPA SLC12A2 SLC13A4 SLC1A3 SLC20A2 SLC22A8 SLC25A5 SLC2A1 SLC31A1 SLC39A10 SLC39A12 SLC3A2 SLC44A1 SLC44A2 SLC5A5 SLC5A6 SLC6A1 SLC6A13 SLITRK1 SLITRK4 SLPI SLURP2 SMOC1 SMPD1 SNAP47 SNED1 SNRPD3 SOD1 SOD3 SORCS3 SORT1 SPARC SPARCL1 SPON1 SPP1 SRPX SRSF3 SRSF6 SRSF7 SSR4 ST3GAL6 ST8SIA3 STAB1 SYNGR2 SYPL1 TAFA5 TAGLN TALDO1 TCN2 TENM4 TF TGFBI TGFBR3 TGM1 TGM3 TGM5 THBS4 THY1 TIE1 TIMP1 TIMP2 TMED10 TMED9 TMEM109 TMEM130 TMEM132A TMEM132C TMEM132D TMEM132E TNXB TOLLIP TOM1L1 TPI1 TPM3 TSG101 TSPAN4 TSPAN6 TTR TUBB4B TXN TYMP VCAN VCL VDAC1 VDAC2 VGF VIM VPS28 VSTM2A VTN VWF WBP2 WFIKKN2 XXYLT1 XYLT1 YOD1 YWHAB YWHAZ ZG16B ZP2
Column: 12014_2025_9579_MOESM2_ESM.xlsx-Immunocapture_200uL_group_MBR-Genes; 12014_2025_9579_MOESM2_ESM.xlsx-Immunocapture_200uL_precursor-Genes

Genes (1225): A1BG A2M A2ML1 ABCA4 ACP2 ACTN4 ACYP2 ADAM10 ADAM11 ADAM15 ADAM22 ADCY3 ADGRB1 ADGRB2 ADGRL1 ADGRL3 ADH1B ADH7 ADRA2A AEBP1 AFM AGA AGRN AGT AHCY AHNAK AHSG AIFM3 AK1 ALAD ALB ALCAM ALDH1A1 ALDH1A2 ALDH7A1 ALDH9A1 ALDOA ALDOC ALOX12B AMBP ANG ANPEP ANTXR1 ANXA1 ANXA11 ANXA2 ANXA4 ANXA5 ANXA6 ANXA7 AP2A1 AP2B1 AP2M1 AP2S1 APCS APEH APLP1 APLP2 APMAP APOA1 APOA2 APOA4 APOB APOC1 APOC2 APOC3 APOD APOE APOH APOL1 APOM APP AQP1 ARF4 ARF6 ARG1 ARHGDIA ARL13B ARL3 ARMC9 ARMH4 ARPC4 ARPC5 ARRDC1 ART3 ASAH1 ASPRV1 ASS1 ATP13A4 ATP1A1 ATP1A2 ATP1B1 ATP1B3 ATP2B1 ATP2B3 ATP5F1A ATP5F1B ATP6AP1 ATP6AP2 ATP6V0A1 ATP6V0D1 ATRN AXL AZGP1 B2M B3GAT3 B3GNT2 B3GNT9 B4GALT1 B4GAT1 BASP1 BCAM BCAN BCHE BGN BLMH BMP1 BMP6 BPIFA1 BPIFA2 BPNT2 BROX BSG BST1 BTD BTN1A1 C11orf52 C16orf89 C1QB C1QC C1QTNF3 C1QTNF4 C1R C1RL C1S C1orf56 C2 C3 C4A C4B C4BPA C5 C6 C7 C8A C8B C8G C9 CA1 CA10 CA11 CA12 CA14 CA2 CA4 CA6 CAB39L CACHD1 CACNA2D1 CACNA2D2 CACNA2D3 CADM1 CADM3 CADM4 CALB1 CALML3 CALML5 CALR CAMK2A CAND1 CANT1 CANX CAPG CAPN1 CAPNS2 CAPZA2 CAPZB CASP14 CAT CBLN1 CBLN3 CBLN4 CBR1 CCN3 CD109 CD14 CD248 CD2AP CD36 CD44 CD47 CD53 CD58 CD59 CD63 CD81 CD82 CD9 CD99L2 CDC42 CDCP1 CDH10 CDH11 CDH13 CDH15 CDH2 CDH4 CDH5 CDH6 CDH8 CDSN CEMIP CETP CFB CFD CFH CFI CFL1 CGREF1 CHAD CHGA CHGB CHI3L1 CHID1 CHL1 CHMP2A CHMP4B CHRD CHST10 CHST14 CHST15 CHST6 CKB CLDN2 CLDN3 CLDN5 CLEC11A CLEC3B CLIC1 CLN5 CLSTN1 CLU CLUL1 CNDP1 CNP CNTFR CNTN1 CNTN2 CNTN3 CNTN4 CNTN6 CNTNAP2 CNTNAP4 COCH COL12A1 COL14A1 COL15A1 COL18A1 COL1A1 COL1A2 COL3A1 COL4A2 COL6A1 COL6A2 COL6A3 COLEC12 COPB2 COTL1 CP CPA4 CPB2 CPE CPN1 CPN2 CPNE2 CPNE3 CPNE8 CPQ CPVL CRABP1 CRB2 CRP CRTAC1 CRYM CSF1 CSPG4 CSPG5 CST3 CST4 CST6 CSTA CSTB CTBS CTHRC1 CTNNA1 CTNNB1 CTSA CTSB CTSC CTSD CTSF CTSH CTSL CTSO CTSZ CUEDC1 CUTA CXADR CXCL12 CYB561 CYBA CYBB CYBRD1 CYCS CYFIP1 CYRIB CYSTM1 CYTL1 DAG1 DCC DCD DCDC2 DCN DCXR DDAH1 DDAH2 DDX55 DGCR2 DIP2C DKK3 DMKN DNAAF1 DNAJA1 DNAJB6 DNAJC3 DNAJC5 DPP4 DPP6 DPP7 DPYSL2 DSC1 DSC2 DSC3 DSG1 DSG2 DSP DYNC2H1 EBI3 ECM1 ECM2 EDEM2 EDIL3 EEF2 EFCAB14 EFEMP1 EFEMP2 EFNB2 EFR3A EHD1 EHD2 EHD4 EIF6 ELN EMILIN1 ENDOD1 ENO1 ENO2 ENPP2 ENPP5 ENPP6 ENTPD6 EPB41L2 EPDR1 EPHA2 EPHA4 EPHB6 EPPK1 ERAP1 EXTL2 EZR F10 F12 F13A1 F2 F5 F9 FABP5 FAM168A FAM171A1 FAM20B FAM3C FASN FAT1 FAT2 FBLN1 FBLN2 FBLN5 FBLN7 FBN1 FCER1G FCGBP FCGR1A FCGR3A FCN2 FETUB FGA FGB FGFR1 FGFR2 FGFR3 FGG FKBP1A FKRP FLG FLG2 FLNA FLNB FLOT1 FLOT2 FLVCR2 FMOD FN1 FOLR1 FRZB FSCN1 FSTL1 FSTL4 FSTL5 FTH1 FTL FUCA1 FUCA2 FXYD1 FZD2 GAA GABARAPL2 GAL3ST4 GALNT1 GALNT15 GALNT18 GALNT2 GALNT6 GALNT7 GANAB GAP43 GAPDH GAS6 GASK1B GBA1 GC GDA GDF11 GDI2 GDPD2 GDPD3 GFRA2 GGCT GGH GGT1 GGT5 GJA1 GLA GLDN GLOD4 GLRX GM2A GNA11 GNA13 GNAI2 GNAS GNAZ GNG12 GNPTG GNS GOLGA7 GOLIM4 GOLM1 GOT1 GOT2 GP1BB GPC1 GPI GPLD1 GPM6A GPM6B GPNMB GPRC5B GPRC5C GPX3 GRIA4 GSDMA GSN GSR GSTM3 GSTO1 GSTP1 GYG1 H4C1 HABP2 HAL HARS1 HBA1 HBB HBD HCK HEG1 HEXA HEXB HK1 HLA-A HLA-B HLA-DRA HLA-DRB1 HLA-DRB5 HLA-G HNRNPA2B1 HNRNPM HP HPR HPRT1 HPX HRG HRNR HS6ST1 HS6ST3 HSD17B4 HSP90AA1 HSP90AB1 HSP90B1 HSPA13 HSPA2 HSPA5 HSPA6 HSPA8 HSPB1 HSPE1 HSPG2 HTR2C HTRA1 HVCN1 HYOU1 ICAM5 ICOSLG IDE IDH1 IDS IFT122 IFT140 IFT172 IFT22 IFT46 IFT52 IFT54 IFT57 IFT70A IFT74 IFT81 IFT88 IGF2 IGFALS IGFBP2 IGFBP3 IGFBP6 IGFBP7 IGLL5 IGLON5 IGSF21 IGSF8 IL1RAP IL36G IL37 IL6ST IMPA1 IMPA2 INCENP ISLR ISLR2 IST1 ITCH ITGA6 ITGAM ITGAV ITGB1 ITGB2 ITIH1 ITIH2 ITIH3 ITIH4 ITIH5 JAM2 JAM3 JCHAIN JUP KCNJ13 KCTD12 KIAA1549L KIF20B KIRREL1 KIT KL KLK6 KLKB1 KNG1 KPRP KRT1 KRT10 KRT12 KRT13 KRT14 KRT16 KRT17 KRT19 KRT2 KRT23 KRT3 KRT33A KRT36 KRT4 KRT5 KRT6A KRT6B KRT7 KRT75 KRT77 KRT78 KRT80 KRT84 KRT9 L1CAM LACRT LAMA2 LAMA5 LAMB1 LAMB2 LAMC1 LAMP1 LAMTOR3 LANCL1 LAYN LBP LCAT LCN1 LCP1 LDHA LDHB LGALS1 LGALS3 LGALS3BP LGALS7 LGALSL LIN7C LINGO1 LIPA LITAF LMAN1 LMAN2 LMNA LPAR1 LRG1 LRP1 LRP11 LRRC15 LRRC4B LRRC57 LRSAM1 LSAMP LSR LTBP1 LTBP2 LTBP4 LTF LUM LY6H LYN LYPLA1 LYVE1 LYZ MAG MAL2 MAN1A1 MAN1B1 MAN1C1 MAN2A1 MAN2A2 MAN2B2 MANBA MARCKS MATN2 MATN3 MCAM MDH1 MDH2 ME1 MEGF8 MELTF METRN METRNL MFAP4 MFGE8 MGAT1 MGAT2 MGAT5 MGP MIA MINPP1 MLF2 MMP14 MMP2 MSN MUCL1 MVB12B MXRA8 MYADM MYBPC3 MYDGF MYH16 MYH9 MYOF NAALAD2 NACA NAGK NAGLU NBL1 NCAM1 NCAM2 NCAN NCCRP1 NCKAP5 NCSTN NDRG2 NDRG4 NECTIN1 NEGR1 NEK2 NELL2 NENF NEO1 NEU1 NEU2 NFASC NHERF1 NIBAN2 NID1 NID2 NLGN1 NOTCH2 NPC2 NPEPPS NPTN NPTX1 NPTX2 NPTXR NRAS NRCAM NRP1 NRP2 NRXN1 NRXN2 NRXN3 NT5E NTM NTNG1 NTRK3 NUCB1 NUCB2 NXPH4 OAF OGN OLFM1 OLFML1 OLFML3 OMD OMG OPCML ORAI1 ORAI2 ORM1 ORM2 P4HB PALS2 PAM PAPLN PARK7 PCBP1 PCDH1 PCDH10 PCDH17 PCDH7 PCDH8 PCDH9 PCDHAC2 PCDHGB6 PCDHGC3 PCDHGC5 PCMT1 PCOLCE PCP4 PCSK1 PCSK1N PCSK2 PCYOX1 PDCD6 PDCD6IP PDGFRB PDIA3 PDIA4 PDIA6 PDPN PDYN PEBP1 PEBP4 PEF1 PEPD PFKM PFN1 PGAM1 PGD PGK1 PGLYRP2 PGM1 PGM2 PHB1 PHB2 PHGDH PI16 PIBF1 PIGR PIK3IP1 PIP PITHD1 PKM PKP1 PKP3 PLBD1 PLBD2 PLD3 PLD5 PLEC PLEKHB1 PLEKHB2 PLG PLN PLOD1 PLOD3 PLP1 PLP2 PLPP1 PLPP3 PLSCR1 PLSCR3 PLSCR4 PLTP PLXDC2 PLXNA1 PLXNB2 PNP PODN POF1B POMGNT1 PON1 POSTN PPIA PPIB PPIC PRCP PRDX1 PRDX2 PRDX5 PRDX6 PRELP PRG4 PRKCSH PRND PRNP PROC PROM1 PROS1 PRSS23 PRSS3 PSAP PSAT1 PSMA1 PSMA2 PSMA3 PSMA4 PSMA5 PSMA6 PSMA7 PSMB1 PSMB4 PSMB5 PSMB6 PSMB7 PTGDS PTGFRN PTK7 PTN PTPRA PTPRC PTPRD PTPRF PTPRG PTPRJ PTPRM PTPRN PTPRN2 PTPRR PTPRS PTPRZ1 PURA PVALB PVR PYGL QDPR QPCT QSOX1 QSOX2 RAB10 RAB11B RAB14 RAB17 RAB23 RAB34 RAB5A RAB5B RAB5C RAB6A RAB7A RAB8A RAB8B RACK1 RALA RAP1A RAP2B RAP2C RARRES2 RBP3 RBP4 RDX RELN RGMA RGMB RIDA RNASE4 RNASET2 RNF123 RNH1 ROBO1 ROR1 ROR2 RP2 RPGR RPL12 RPL13 RPL18 RPL22 RPL24 RPL27A RPL35 RPL4 RPL7A RPL8 RPLP2 RPN1 RPS13 RPS16 RPS18 RPS3 RPS9 RRAS RRAS2 RTBDN RTN4R RTN4RL1 RTN4RL2 S100A11 S100A13 S100A14 S100A7 S100A8 S100A9 SAA4 SAMHD1 SBSN SCAMP2 SCARB1 SCG2 SCG3 SCG5 SCN3B SCPEP1 SDCBP SDCBP2 SDF4 SDR9C7 SEC11A SEC23IP SELENBP1 SELENOF SELENOP SEMA3B SEMA3G SEMA4B SEMA6D SEMA7A SERINC5 SERPINA1 SERPINA10 SERPINA12 SERPINA3 SERPINA4 SERPINA5 SERPINA6 SERPINA7 SERPINB1 SERPINB12 SERPINB2 SERPINB3 SERPINB6 SERPINB7 SERPINB8 SERPINC1 SERPIND1 SERPINE2 SERPINF1 SERPINF2 SERPING1 SERPINI1 SEZ6 SEZ6L SEZ6L2 SFN SFRP1 SGCE SH3BGRL SH3KBP1 SHBG SHISA4 SHISA5 SHISA6 SIAE SIL1 SIRPA SLC12A2 SLC13A3 SLC13A4 SLC16A1 SLC16A10 SLC16A12 SLC19A1 SLC1A3 SLC20A2 SLC22A2 SLC22A5 SLC22A6 SLC22A8 SLC25A5 SLC28A3 SLC2A1 SLC2A12 SLC2A5 SLC30A1 SLC38A3 SLC39A10 SLC39A12 SLC39A6 SLC3A2 SLC44A1 SLC44A2 SLC46A1 SLC47A2 SLC5A3 SLC5A5 SLC5A6 SLC6A1 SLC6A13 SLC6A20 SLC6A8 SLC7A4 SLC7A5 SLCO3A1 SLITRK1 SLITRK4 SLITRK5 SLURP2 SMOC1 SMPD1 SMPDL3B SNAP23 SNAP47 SNCB SNED1 SNRNP70 SNRPD2 SNRPD3 SOD1 SOD3 SORCS1 SORCS3 SORL1 SORT1 SPARC SPARCL1 SPOCK1 SPOCK2 SPON1 SPP1 SRI SRPX SRSF1 SRSF2 SRSF3 SRSF6 SRSF7 ST3GAL6 ST8SIA3 STEAP3 STOM STRA6 STXBP1 STXBP3 SUSD5 SVIP SYNGR2 SYPL1 TAGLN TALDO1 TCN2 TCTN3 TENM3 TENM4 TF TGFBI TGFBR3 TGM1 TGM3 TGM5 TGOLN2 THBS1 THBS2 THBS4 THY1 TIMP2 TIMP4 TK2 TM4SF1 TMBIM1 TMED4 TMED9 TMEM109 TMEM132A TMEM132C TMEM132D TNFRSF21 TNFSF13 TNR TNXB TOLLIP TOM1 TOM1L1 TOM1L2 TPI1 TPM3 TPP1 TPPP3 TRAP1 TREM2 TRHDE TRIL TRIM47 TRMT9B TSG101 TSKU TSPAN14 TSPAN4 TSPAN7 TSPAN9 TTC21B TTR TTYH1 TUBA4A TUBB TUBB4B TXN TXNDC5 TYMP TYRO3 UBA1 UNC5C VAMP5 VAPA VASN VAT1 VCAM1 VCAN VCL VDAC2 VGF VIM VPS28 VPS36 VPS37B VPS37C VPS4A VSIG4 VSTM2A VSTM2B VTN VWC2 VWF WBP2 WFIKKN2 WNT4 XXYLT1 XYLT1 YES1 YWHAB YWHAE YWHAG YWHAQ YWHAZ ZDHHC20 ZDHHC5 ZG16B ZP2
Column: 12014_2025_9579_MOESM2_ESM.xlsx-Immunocapture_1000uL_group_MBR-Genes; 12014_2025_9579_MOESM2_ESM.xlsx-Immunocapture_1mL_precursors-Genes

Genes (1583): A1BG A2M A2ML1 AADAC AARS1 ABCA12 ABCD3 ABCE1 ABI1 ABI3BP ACAA1 ACAA2 ACADVL ACAN ACAT1 ACLY ACO2 ACOT13 ACOT7 ACOX1 ACP1 ACP3 ACP7 ACSL1 ACTN4 ACTR1A ACTR2 ACTR3 ADAM10 ADH7 ADRM1 AEBP1 AGRN AGT AHCY AHNAK AHNAK2 AHSA1 AHSG AIFM1 AIFM3 AK1 AK2 AK3 AK4 AKR1A1 AKR7A2 ALAD ALB ALCAM ALDH1A1 ALDH1A2 ALDH1A3 ALDH2 ALDH3A1 ALDH3A2 ALDH7A1 ALDH9A1 ALDOA ALDOC ALOX12B ALOXE3 AMBP ANKRD22 ANP32B ANXA1 ANXA11 ANXA2 ANXA4 ANXA5 ANXA6 ANXA7 ANXA8 ANXA8L1 ANXA9 AP1B1 AP1G1 AP1G2 AP1M2 AP2A1 AP2M1 AP3B1 APEH APLP1 APMAP APOA1 APOA2 APOA4 APOB APOC1 APOC3 APOD APOE APOH APOL1 APP APPL1 APPL2 APRT AQP1 ARCN1 ARF4 ARF6 ARFGAP2 ARG1 ARHGAP1 ARHGDIA ARHGEF10L ARL1 ARL13B ARL3 ARL8B ARMH4 ARPC1A ARPC2 ARPC3 ARPC4 ARPC5 ARPC5L ARRDC1 ASAH1 ASPRV1 ASS1 ASXL3 ATIC ATP12A ATP13A1 ATP1A1 ATP1A2 ATP1B1 ATP1B3 ATP2A2 ATP2B1 ATP2B3 ATP5F1A ATP5F1B ATP5F1C ATP5ME ATP5MF ATP5MG ATP5MK ATP5PB ATP5PD ATP5PO ATP6AP1 ATP6AP2 ATP6V0A1 ATP6V0D1 ATP6V1A ATP6V1B2 ATP6V1C2 ATP6V1E1 ATP6V1G1 ATP6V1H ATRN AXL AZGP1 B4GALT1 B4GAT1 BAG3 BAG6 BAIAP2 BASP1 BCAN BCAP31 BCHE BDH1 BGN BICD2 BICDL2 BLMH BLVRA BLVRB BNC2 BPIFA1 BPNT1 BPNT2 BROX BSG BST1 BTF3 BUB3 BZW1 BZW2 C16orf89 C1QA C1QB C1QBP C1QC C1QTNF3 C1R C1S C1orf116 C2 C3 C4A C4B C4BPA C4BPB C5 C6 C7 C8A C8B C8G C9 CA1 CA11 CA14 CA2 CAB39 CACNA1A CACNA2D1 CALML3 CALML5 CALR CAMK2D CAND1 CANX CAP1 CAPG CAPN1 CAPN2 CAPNS2 CAPRIN1 CAPS CAPZA1 CAPZA2 CAPZB CARD18 CASP14 CAST CAT CBR1 CBR3 CCAR2 CCT2 CCT3 CCT4 CCT5 CCT6A CCT7 CCT8 CD109 CD14 CD151 CD207 CD2AP CD44 CD53 CD55 CD59 CD5L CD63 CD81 CD82 CD9 CDC37 CDC42 CDC5L CDH2 CDK5RAP2 CDSN CEMIP CFB CFH CFHR1 CFL1 CFP CGN CHGA CHGB CHI3L1 CHL1 CHMP4B CHST14 CKAP4 CKAP5 CKB CKMT1A CLDN2 CLDN5 CLEC3B CLIC1 CLIC6 CLINT1 CLIP1 CLPTM1 CLSTN1 CLTB CLTC CLU CLYBL CMAS CMPK1 CNDP1 CNDP2 CNN2 CNOT12 CNP CNTN1 CNTN2 COASY COL12A1 COL14A1 COL15A1 COL18A1 COL1A1 COL1A2 COL28A1 COL3A1 COL4A2 COL5A1 COL5A2 COL6A1 COL6A2 COL6A3 COL7A1 COMP COPA COPB1 COPB2 COPG1 CORO1A CORO1C COX4I1 COX5A COX5B COX6B1 COX6C COX7A2 COXFA4 CP CPA4 CPE CPM CPN2 CPNE1 CPNE3 CPNE8 CPQ CPSF6 CPZ CRABP1 CRABP2 CRB2 CRCT1 CRKL CRTAC1 CRYAB CRYBG1 CRYZ CS CSE1L CSNK1A1 CSNK2B CSPG4 CSPG5 CSPP1 CST3 CST6 CSTA CSTB CTNNA1 CTNNB1 CTNND1 CTSA CTSB CTSC CTSD CTSF CTSH CTTN CUL3 CYB5R1 CYB5R2 CYB5R3 CYBA CYBB CYBRD1 CYCS CYFIP1 CYP4F22 CYSTM1 DAD1 DAG1 DARS1 DBNL DCD DCDC2 DCN DCTN1 DCTN3 DCTN4 DCTN5 DCXR DDAH2 DDB1 DDOST DDT DDX1 DDX17 DDX39B DDX3X DDX5 DDX6 DECR1 DEFB4A DHCR7 DHRS1 DHRS9 DHX9 DIP2B DKK3 DLAT DLD DLST DMKN DNAJA1 DNAJA2 DNAJB1 DNAJB6 DNAJC7 DNM2 DPM1 DPP3 DPP4 DPP7 DPYSL2 DRG1 DSC1 DSC3 DSG1 DSP DTD1 DYNC1H1 DYNC2H1 DYNLL1 EBP ECHDC1 ECM1 ECM2 EDIL3 EEA1 EEF1B2 EEF1D EEF1G EEF2 EFEMP1 EFEMP2 EFTUD2 EHD1 EHD4 EIF2A EIF2S1 EIF3A EIF3B EIF3D EIF3E EIF3F EIF3I EIF3L EIF4A1 EIF4A2 EIF4A3 EIF4E EIF4G1 EIF4G2 EIF4H EIF6 ELANE ELAVL1 EMC2 EMILIN2 EML2 EML4 ENDOD1 ENDOU ENO1 ENPP2 ENPP6 EPB41L2 EPHA4 EPHX1 EPPK1 EPRS1 EPS8L1 EPS8L2 ERAP1 ERH ERLIN2 ERMP1 ERP29 ERP44 ETF1 ETFA ETFB ETFDH EVPL EZR F2 F5 FABP5 FAM162A FAM3C FARSA FASN FAT2 FAU FBL FBLN1 FBLN2 FBLN5 FBN1 FCER1G FCGBP FCGR1A FCHSD1 FDPS FERMT3 FGA FGB FGG FH FKBP1A FKBP2 FKBP4 FLG FLG2 FLII FLNA FLNB FLOT1 FLOT2 FMOD FN1 FOLR1 FOLR2 FRZB FSCN1 FSTL4 FTL FUBP1 FXYD1 G6PD GAA GABARAPL2 GALNT1 GAN GANAB GAPDH GAR1 GARS1 GART GBA1 GC GCN1 GDA GDI2 GDPD3 GGCT GGH GIPC1 GLIPR2 GLO1 GLOD4 GLRX GLRX3 GLTP GLUD1 GLUL GM2A GMPPA GMPPB GMPS GNA11 GNA13 GNAI2 GNAS GNAZ GNB1 GNB2 GNB4 GNPDA1 GOLGA2 GOLGA4 GOLM1 GOT1 GOT2 GPI GPLD1 GPM6A GPNMB GPRC5C GPS1 GPT GPX3 GRIA4 GSDMA GSDMC GSN GSPT1 GSR GSS GSTK1 GSTM3 GSTO1 GSTP1 H1-0 H1-4 H1-5 H4C1 HADH HADHA HADHB HAL HAPLN1 HAPLN2 HARS1 HBA1 HBB HBD HDLBP HEBP2 HECTD1 HEG1 HELZ2 HEPHL1 HEXA HEXB HIP1R HK1 HK2 HKDC1 HLA-A HLA-B HLA-C HLA-DRA HLA-DRB1 HLA-DRB5 HLA-G HM13 HMCN1 HMGCS1 HMOX1 HNRNPA1 HNRNPA2B1 HNRNPA3 HNRNPAB HNRNPC HNRNPD HNRNPH1 HNRNPH3 HNRNPK HNRNPL HNRNPM HNRNPR HNRNPU HNRNPUL2 HP HP1BP3 HPRT1 HPSE HPX HRAS HRG HRNR HSD17B10 HSD17B12 HSD17B4 HSP90AA1 HSP90AB1 HSP90B1 HSPA2 HSPA4 HSPA4L HSPA5 HSPA6 HSPA8 HSPA9 HSPB1 HSPBP1 HSPD1 HSPE1 HSPG2 HSPH1 HTATIP2 HTRA1 HVCN1 IARS1 IDE IDH1 IDH2 IDH3A IDI1 IFT140 IFT172 IFT22 IFT27 IFT46 IFT52 IFT54 IFT57 IFT70A IFT74 IFT81 IFT88 IGLL5 IGSF8 IL18 IL36A IL36G IL36RN IL37 ILF3 IMPA2 IMPDH2 IQGAP1 ISLR ITGAM ITGAX ITGB1 ITGB2 ITIH1 ITIH2 ITIH3 ITIH4 ITIH5 ITPR3 IVL JCHAIN JUP KARS1 KATNAL2 KATNIP KCNJ13 KCTD12 KEAP1 KHSRP KIF13B KIF20B KIF5B KIFAP3 KLK10 KLK13 KLK14 KLK6 KLK7 KLK8 KLK9 KLKB1 KNG1 KPLCE KPNB1 KPRP KRT1 KRT10 KRT13 KRT14 KRT15 KRT16 KRT17 KRT19 KRT2 KRT23 KRT3 KRT33A KRT4 KRT5 KRT6A KRT6B KRT7 KRT71 KRT77 KRT78 KRT79 KRT80 KRT84 KRT85 KRT86 KRT9 L1CAM LACRT LAD1 LAMA2 LAMA4 LAMA5 LAMB1 LAMB2 LAMC1 LAMC3 LAMP1 LAMTOR1 LAMTOR3 LANCL1 LAP3 LARS1 LBP LCAT LCE3D LCN1 LCN2 LCP1 LDHA LDHB LETM1 LGALS1 LGALS3 LGALS3BP LGALS7 LGALS8 LGALSL LIN7C LMAN2 LMNA LMNB1 LMNB2 LMO7 LNPEP LORICRIN LPA LPAR1 LRBA LRP1 LRPPRC LRRC17 LRRC47 LRRC59 LSAMP LSM6 LSR LTA4H LTBP1 LTBP2 LTF LUM LY6D LY6G6C LY6H LYN LYPD2 LYPD3 LYPLA1 LYZ MAB21L4 MACF1 MACROH2A1 MAL2 MAMDC2 MAN1A1 MAN1C1 MAN2A2 MAN2B2 MAPK13 MAPK3 MARCKS MARS1 MASP1 MAT2B MBNL1 MBOAT2 MBOAT7 MCAM MDH1 MDH2 ME1 MEGF8 MEGF9 MELTF MEMO1 MFGE8 MGAT1 MGAT2 MGST1 MGST2 MIF MINPP1 MOV10 MPDU1 MPO MRGPRF MRI1 MSN MT-ATP6 MT-CO2 MTCH2 MTHFD1 MVK MVP MX1 MYADM MYDGF MYH14 MYH9 MYL6 MYO18A MYO1B MYO1C MYO1D MYO1E MYO6 MYOF NACA NAGK NAMPT NAP1L4 NAPA NAPRT NARS1 NAXE NCAM1 NCAM2 NCAN NCCRP1 NCKAP1 NCSTN NDRG2 NDUFA13 NDUFA2 NDUFB3 NDUFB4 NDUFS1 NDUFS3 NDUFV1 NDUFV2 NEDD8 NEGR1 NELL2 NEO1 NEU2 NFASC NHERF1 NHP2 NIBAN2 NID1 NID2 NIT2 NLRP10 NME1 NONO NOP56 NOTCH3 NPEPPS NPM1 NPTN NPTX1 NPTXR NRCAM NRDC NRXN1 NRXN2 NRXN3 NSDHL NSF NSFL1C NSUN2 NT5C3A NT5E NTM NUCB1 NUCLEOLIN NUDC NUDCD2 NUDT5 NUMA1 NUTF2 OAF OAS3 OASL OGN OLA1 OLFML2B OLFML3 OMD OMG ORM1 OTUB1 OXCT1 OXSR1 P4HB PA2G4 PABPC1 PABPN1 PAFAH1B1 PAFAH1B2 PAICS PAM PARK7 PBDC1 PCBP1 PCBP2 PCMT1 PCOLCE PCYOX1 PDCD6 PDCD6IP PDHA1 PDHB PDIA3 PDIA4 PDIA6 PDLIM1 PDLIM2 PDLIM5 PEBP1 PEF1 PEPD PFDN1 PFKL PFKM PFKP PFN1 PFN2 PGAM1 PGD PGK1 PGLS PGLYRP2 PGM1 PGM2 PGRMC2 PHB1 PHB2 PHGDH PI3 PIBF1 PIGR PIP PITHD1 PITPNA PITPNB PKD2L1 PKM PKP1 PKP3 PLA2G4B PLA2G4D PLA2G4E PLA2G4F PLBD1 PLCD1 PLCXD1 PLD3 PLEC PLEKHB2 PLG PLGRKT PLIN3 PLK3 PLP2 PLS3 PLSCR1 PLSCR4 PLTP PLXDC2 PLXNB2 PML PMVK PNP PNPLA7 POF1B POMGNT1 POR POSTN PPA1 PPA2 PPCS PPIA PPIB PPL PPP1CA PPP1R13L PPP1R7 PPP2R1A PPP2R2A PPP4C PRCP PRDM1 PRDX1 PRDX2 PRDX3 PRDX5 PRDX6 PRELP PREP PRG4 PRKAA1 PRKACA PRKAR2A PRKCSH PRKDC PRMT1 PRNP PROM1 PROS1 PRPF19 PRPF8 PRSS27 PRXL2A PSAP PSAT1 PSMA1 PSMA2 PSMA3 PSMA4 PSMA5 PSMA6 PSMA7 PSMB1 PSMB2 PSMB3 PSMB4 PSMB5 PSMB6 PSMB7 PSMB8 PSMB9 PSMC1 PSMC2 PSMC3 PSMC4 PSMC5 PSMC6 PSMD1 PSMD11 PSMD12 PSMD13 PSMD14 PSMD2 PSMD3 PSMD4 PSMD6 PSMD7 PSMD8 PSMD9 PSME1 PSME2 PSME3 PSPC1 PSPH PTBP1 PTBP2 PTGDS PTGES3 PTGFRN PTGR1 PTK6 PTK7 PTN PTPA PTPRC PTPRE PTPRT PTPRZ1 PTX3 PURA PYCARD PYGB PYGL QARS1 QSOX1 RAB10 RAB11FIP3 RAB14 RAB18 RAB21 RAB25 RAB27B RAB2A RAB33B RAB38 RAB3D RAB5A RAB5B RAB5C RAB6A RAB7A RAB8A RAB8B RACK1 RAD23B RALA RALY RAN RANGAP1 RAP1B RAP2B RARS1 RBP4 RCC2 RDH11 RDH12 RDX RELN RHOA RIGI RNASE7 RNH1 RNPEP RO60 ROR2 RP2 RPGR RPL10 RPL10A RPL11 RPL12 RPL13 RPL13A RPL14 RPL15 RPL17 RPL18 RPL18A RPL21 RPL22 RPL23 RPL23A RPL24 RPL27 RPL27A RPL28 RPL29 RPL3 RPL30 RPL31 RPL32 RPL34 RPL35 RPL35A RPL36 RPL36A RPL37 RPL37A RPL38 RPL4 RPL5 RPL6 RPL7 RPL7A RPL8 RPL9 RPLP0 RPLP2 RPN1 RPN2 RPS10 RPS11 RPS12 RPS13 RPS14 RPS15 RPS15A RPS16 RPS17 RPS18 RPS19 RPS2 RPS20 RPS21 RPS23 RPS25 RPS27 RPS28 RPS3 RPS3A RPS4X RPS5 RPS6 RPS7 RPS8 RPS9 RRAS2 RRBP1 RTCA RTCB RTN4 RUVBL1 RUVBL2 S100A11 S100A13 S100A14 S100A16 S100A2 S100A7 S100A8 S100A9 S100P SAA4 SACK1H SACM1L SAR1A SARS1 SBDS SBSN SBSPON SCEL SCG3 SCGB1D2 SCP2 SCPEP1 SDCBP SDCBP2 SDR16C5 SDR9C7 SEC11A SEC13 SEC22B SEC24C SEC31A SEC61B SELENBP1 SEMG1 SEPTIN7 SEPTIN8 SEPTIN9 SERBP1 SERPINA1 SERPINA12 SERPINA3 SERPINA4 SERPINB1 SERPINB12 SERPINB13 SERPINB2 SERPINB3 SERPINB4 SERPINB5 SERPINB7 SERPINB8 SERPINC1 SERPIND1 SERPINE2 SERPINF1 SERPINF2 SERPING1 SERPINI1 SEZ6L SEZ6L2 SF3A3 SF3B1 SF3B2 SF3B3 SF3B6 SFN SFPQ SGSH SGSM1 SH3BGRL SH3GL1 SH3GLB2 SHISA5 SKIC3 SKP1 SLC12A2 SLC13A4 SLC19A1 SLC1A3 SLC20A2 SLC22A8 SLC25A12 SLC25A3 SLC25A5 SLC27A4 SLC39A12 SLC3A2 SLC44A2 SLC4A1 SLC5A1 SLC5A5 SLC5A6 SLC6A1 SLC6A13 SLC6A20 SLPI SLURP2 SMPD1 SMPD3 SND1 SNED1 SNRNP200 SNRPA1 SNRPD2 SNRPD3 SNRPE SNU13 SNX1 SNX3 SNX5 SOD1 SOD3 SORL1 SORT1 SPARCL1 SPCS2 SPINK5 SPRR1B SPRR2A SPRR2F SPTAN1 SPTBN2 SPTLC1 SQOR SRC SRI SRM SRP14 SRP54 SRP68 SRP9 SRPX SRSF1 SRSF3 SRSF6 SRSF7 SSBP1 SSC5D SSR3 SSR4 STAB1 STAT1 STAT3 STEAP3 STIP1 STK10 STK38 STOML2 STRAP STRN STS STT3A STX7 STXBP1 STXBP3 SUB1 SUCLG2 SULT2B1 SUN1 SVEP1 SVIP SYNCRIP SYNGR2 SYPL1 TAF15 TAGLN2 TALDO1 TARDBP TARS1 TBCA TCN2 TCP1 TECR TF TFG TGFBI TGFBR3 TGM1 TGM2 TGM3 TGOLN2 THEM5 THY1 TJP1 TJP2 TKT TLN1 TM7SF2 TMED10 TMED4 TMED7 TMED9 TMEM109 TMEM165 TMEM167A TMEM33 TMEM40 TMEM43 TMOD3 TMT1A TMX1 TNC TNR TNXB TOLLIP TOM1L1 TOMM70 TOP2B TPD52 TPD52L2 TPI1 TPM3 TPM4 TPPP3 TPT1 TREX2 TRIM25 TRIM29 TSG101 TSPAN4 TSPAN6 TST TTC21B TTC39B TTLL12 TTR TUBA1C TUBA4A TUBA4B TUBB TUBB2A TUBB4B TUBB6 TUFM TUFT1 TXN TXNDC12 TXNDC17 TXNDC5 TXNL1 TXNRD1 TYMP U2AF1 U2AF2 UBA1 UBA6 UBE2K UBE2M UBE2N UCHL3 UFL1 UFM1 UGDH UGGT1 UGP2 UNC45A UPF1 UQCRC1 UQCRC2 USO1 USP14 USP15 USP2 USP5 USP7 VAPA VARS1 VAT1 VCAN VCL VCP VDAC1 VDAC2 VDAC3 VIM VPS25 VPS26A VPS28 VPS35 VPS36 VTA1 VTN VWF WASF2 WASL WBP2 WDR1 WDR19 WDR77 XPNPEP1 XPNPEP3 XRCC5 XRCC6 YARS1 YBX1 YKT6 YWHAB YWHAE YWHAG YWHAH YWHAQ YWHAZ ZG16B ZNF185
Column: 12014_2025_9579_MOESM2_ESM.xlsx-SEC_group_MBR-Genes; 12014_2025_9579_MOESM2_ESM.xlsx-SEC_precursors-Genes

Genes (960): A1BG A2M A2ML1 ACAD10 ACP2 ACTBL2 ADAM10 ADAM15 ADAM22 ADGRB1 ADH7 AEBP1 AFM AGA AGBL2 AGO4 AGRN AGT AHCY AHNAK AHSG AIFM3 AK1 ALAD ALB ALCAM ALDH7A1 ALDH9A1 ALDOA ALDOC ALOX12B ALOXE3 AMBP ANG ANTXR1 ANXA1 ANXA11 ANXA2 ANXA4 ANXA5 ANXA6 ANXA7 AP2A1 AP2B1 APEH APLP1 APLP2 APMAP APOA1 APOA2 APOA4 APOB APOC1 APOC3 APOD APOE APOH APOL1 APOM APP AQP1 AQP5 ARG1 ARL3 ARPC4 ART3 ASAH1 ASAP2 ASPRV1 ATP1A1 ATP1A2 ATP1B1 ATP1B3 ATP2B3 ATP5F1A ATP5F1B ATP5F1C ATP6AP1 ATP6AP2 ATP6V0A1 AXL AZGP1 B2M B3GAT3 B3GNT2 B3GNT9 B4GALT1 B4GAT1 BAZ2A BCAN BGN BKGD BLMH BMP6 BNC2 BOD1L1 BPIFA1 BPIFB1 BPNT2 BROX BSG BTD C16orf89 C19orf84 C1QA C1QB C1QC C1QTNF3 C1QTNF4 C1R C1RL C1S C1orf56 C2 C3 C4A C4B C4BPA C5 C6 C7 C8A C8B C8G C9 CA11 CA14 CA2 CACHD1 CACNA2D1 CADM1 CADM2 CADM3 CADM4 CALML3 CALML5 CALML6 CAMK2A CAMK2D CANT1 CAPN1 CAPNS2 CAPZB CASP14 CAT CBLN1 CBLN3 CBLN4 CBR1 CCDC142 CCN3 CD14 CD151 CD36 CD44 CD59 CD63 CD81 CD82 CD9 CDC42 CDH1 CDH13 CDH15 CDH2 CDH4 CDK9 CDSN CEL CETP CFB CFD CFH CFI CHAD CHGA CHGB CHI3L1 CHID1 CHL1 CHMP4B CHST10 CHST14 CHST15 CKB CLDN2 CLDN5 CLEC11A CLEC3B CLN5 CLSTN1 CLSTN2 CLSTN3 CLU CNDP1 CNTN1 CNTN2 CNTNAP4 COCH COL14A1 COL18A1 COL1A1 COL1A2 COL6A1 COL6A2 COL6A3 CORO1A CP CPA4 CPB2 CPE CPN1 CPN2 CPNE8 CPQ CPVL CREBRF CRP CRTAC1 CRY1 CRYM CSPG4 CSPG5 CST3 CST6 CSTA CSTB CTHRC1 CTNNB1 CTSA CTSB CTSC CTSD CTSF CTSH CUTA CXCL12 CYBB CYBRD1 CYCS CYSTM1 DAG1 DBN1 DCAF12 DCC DCD DCN DCXR DDAH2 DDB1 DDOST DKK3 DLST DMKN DNAAF1 DPP7 DSC1 DSC3 DSG1 DSP EBI3 ECM1 ECM2 EDIL3 EEF2 EFEMP1 EFEMP2 EIF2S1 EIF4A2 EIF6 ELANE ENDOD1 ENO1 ENO2 ENPP2 ENPP6 ENTPD6 EPHA4 EPHB6 EPRS1 ERAP1 EVA1C EXTL2 EZR F11 F12 F2 F5 F9 FABP5 FAM110D FAM171A1 FAM20B FAM227A FAM3C FASN FAT2 FBLN1 FBLN2 FBLN5 FBLN7 FCER1G FCGBP FCGR1A FCN2 FDFT1 FETUB FGA FGB FGG FIP1L1 FITM1 FKBP1A FKRP FLG FLG2 FLNA FLNB FLOT1 FLOT2 FMOD FN1 FOLR1 FOLR2 FRZB FSCN1 FSTL1 FSTL4 FSTL5 FTH1 FUCA1 FUCA2 FXYD1 GAA GALNT1 GALNT15 GALNT2 GALNT6 GALNT7 GANAB GAPDH GAS6 GASK1B GBA1 GC GDA GDI2 GDPD2 GDPD3 GFRA2 GGCT GGH GLA GLOD4 GLRX GM2A GNAI2 GNAS GNB1 GNB2 GNPDA1 GNPTG GOLGA3 GOT1 GOT2 GPC1 GPLD1 GPM6A GPM6B GPNMB GPRC5C GPX3 GRIA4 GSDMA GSN GSS GSTO1 GYG1 H4C1 HABP2 HAL HARS1 HBA1 HBB HBD HEG1 HEPACAM2 HEXA HEXB HLA-B HNRNPA2B1 HNRNPK HNRNPM HP HPR HPRT1 HPX HRG HRNR HS6ST1 HSD17B4 HSP90AA1 HSP90AB1 HSP90B1 HSPA13 HSPA2 HSPA5 HSPA6 HSPA8 HSPB1 HSPE1 HSPG2 HTRA1 HVCN1 ICOSLG IDE IDH1 IGF2 IGFALS IGFBP2 IGFBP3 IGFBP5 IGFBP6 IGFBP7 IGLL5 IGSF21 IGSF8 IL36G IL37 IMPA1 IMPA2 IMPDH2 INCENP ISLR ISLR2 ITGAM ITIH1 ITIH2 ITIH3 ITIH4 ITIH5 ITPR3 JCHAIN JUP KCNJ13 KCTD12 KDM6B KIAA0753 KIF13A KIF20B KIF7 KLK6 KLKB1 KNG1 KPRP KRT1 KRT10 KRT13 KRT14 KRT15 KRT16 KRT17 KRT19 KRT2 KRT23 KRT3 KRT33A KRT33B KRT34 KRT36 KRT4 KRT5 KRT6A KRT6B KRT7 KRT77 KRT78 KRT79 KRT8 KRT80 KRT81 KRT84 KRT85 KRT9 L1CAM LACRT LAMA2 LAMA5 LAMB2 LAMC1 LAMP1 LANCL1 LAYN LBP LCAT LCN1 LCP1 LDHA LDHB LDHC LECT2 LGALS1 LGALS3 LGALS3BP LGALS7 LGALSL LINGO1 LIPA LMAN2 LMNA LRCH2 LRG1 LRP1 LRP11 LRRC4B LSAMP LTBP2 LTBP4 LTF LUM LY6H LYNX1 LYPLA1 LYVE1 LYZ MACF1 MAL2 MAN1A1 MAN1B1 MAN1C1 MAN2A2 MAN2B2 MANBA MAPT MARCKS MASP1 MCAM MDH2 MDK ME1 MEGF8 MELTF MEMO1 MFAP4 MFGE8 MGAT1 MGAT2 MGAT5 MGP MGST2 MIA MIF MINPP1 MITF MKI67 MMP2 MPO MRGPRF MRPS26 MUC5B MVB12B MYADM MYBPC3 MYOM2 NACA NADSYN1 NAGK NAGLU NBL1 NCAM1 NCAM2 NCAN NCCRP1 NCKAP5 NCSTN NDRG2 NDRG4 NDST1 NEGR1 NEK2 NELL2 NEO1 NEU1 NEU2 NFASC NHERF1 NHERF4 NID1 NID2 NLGN1 NLGN2 NOTCH3 NPC2 NPEPPS NPM1 NPPC NPTX1 NPTX2 NPTXR NRCAM NRN1 NRXN1 NRXN2 NRXN3 NSF NT5E NTM NUCB1 NUMA1 NUTF2 OAF OGN OLFML1 OLFML3 OMD OMG OPCML ORM1 ORM2 OTOL1 PAICS PAM PAPLN PARK7 PBXIP1 PCBP1 PCDH1 PCDH12 PCDH17 PCDH9 PCDHAC2 PCDHGC3 PCDHGC5 PCMT1 PCNP PCOLCE PCSK1 PCSK1N PCSK2 PCYOX1 PDCD6 PDCD6IP PDIA6 PEBP1 PEPD PFKM PGK1 PGLYRP2 PGM1 PGM2 PHB1 PHGDH PIANP PIBF1 PIGR PIP PITHD1 PKM PKP1 PKP3 PLBD1 PLBD2 PLD3 PLEC PLEKHB1 PLEKHB2 PLG PLN PLOD1 PLSCR1 PLSCR4 PLTP PLXDC2 PLXNB2 PNP PODN POF1B POMGNT1 PON1 PPIA PPIB PPIC PRCP PRDX1 PRDX2 PRDX6 PRELP PRG4 PRND PRNP PROM1 PROS1 PRRC2B PRSS3 PRTN3 PSAP PSMA1 PSMA2 PSMA3 PSMA4 PSMA5 PSMA6 PSMA7 PSMB1 PSMB2 PSMB3 PSMB4 PSMB5 PSMB6 PSMB7 PSMB8 PSPH PTGDS PTGFRN PTK7 PTN PTPRD PTPRF PTPRN2 PTPRR PTPRS PTPRZ1 PURA PURB PVR PYGL QDPR QSOX1 QSOX2 RAB14 RAB33B RAB7A RACK1 RALGAPA2 RARRES2 RBP3 RBP4 RELN RGMB RHOA RIDA RNASE1 RNASE4 RNASE6 RNASE7 RNASET2 RNH1 RO60 ROBO1 ROR2 RPL12 RPL13 RPL18 RPL22 RPL24 RPL27A RPL35 RPL4 RPL8 RPN1 RPS16 RPS18 RPS2 RPS25 RPS3 RPS9 RRAS2 RTBDN RTN4 RTN4R RTN4RL2 S100A11 S100A14 S100A7 S100A8 S100A9 S100P SAA4 SBNO1 SBSN SCARB1 SCARB2 SCG2 SCG3 SCGB1D2 SCPEP1 SCRG1 SDCBP SDR9C7 SEC11A SEC23IP SEC61A1 SELENBP1 SELENOP SEMA3G SEMA4B SEMA7A SERINC5 SERPINA1 SERPINA10 SERPINA12 SERPINA3 SERPINA4 SERPINA5 SERPINA6 SERPINA7 SERPINB1 SERPINB12 SERPINB2 SERPINB3 SERPINB5 SERPINB7 SERPINB8 SERPINC1 SERPIND1 SERPINE2 SERPINF1 SERPINF2 SERPING1 SERPINI1 SEZ6L SFN SGCE SGSH SHBG SHISA4 SHISA5 SHISA6 SIAE SIDT2 SIL1 SIRPA SLC12A2 SLC13A4 SLC1A3 SLC20A2 SLC22A8 SLC25A12 SLC25A5 SLC2A1 SLC31A1 SLC39A10 SLC39A12 SLC3A2 SLC44A1 SLC44A2 SLC46A1 SLC4A5 SLC5A5 SLC5A6 SLC6A1 SLC6A13 SLITRK1 SLITRK4 SLPI SLURP2 SMOC1 SMPD1 SNAP47 SNED1 SNRPD2 SNRPD3 SOD1 SOD3 SORCS3 SORT1 SPARC SPARCL1 SPOCK1 SPOCK2 SPON1 SPP1 SPTBN1 SPTBN4 SRI SRPX SRSF3 SRSF6 SRSF7 SSR1 SSR4 ST3GAL6 ST8SIA3 STAB1 SYNGR2 SYPL1 TAFA5 TAGLN TALDO1 TCN2 TENM4 TF TGFBI TGFBR3 TGM1 TGM3 TGM5 THBS4 THY1 TIE1 TIMP1 TIMP2 TK2 TKT TMED10 TMED9 TMEM109 TMEM130 TMEM132A TMEM132C TMEM132D TMEM132E TNFSF13 TNXB TOLLIP TOM1L1 TPI1 TPM3 TPP1 TRAP1 TRAPPC3 TRIL TSG101 TSPAN4 TSPAN6 TTR TUBA4A TUBB4B TXN TYMP TYRO3 UBR1 UBTF URB1 VASN VAT1 VCAN VCL VDAC1 VDAC2 VDAC3 VGF VIM VPS26A VPS28 VPS37C VSTM2A VTN VWF WBP2 WDR1 WDR6 WFIKKN2 XXYLT1 XYLT1 YOD1 YWHAB YWHAZ ZG16B ZP2
Column: 12014_2025_9579_MOESM2_ESM.xlsx-Immunocapture_200uL_peptide_ID-Genes

Paper: PMC12895866 (part 1 of 2)
